Paper: PMC8806218
Gene lists read by software from the paper's tables and supplementary files (Rummagene). Names were converted to human gene symbols, whatever the organism studied; row order is not kept.

Column: KBIE_A_1903207_SM8038.docx-1-Key_TF
Caption: Supplemental Material  Click here for additional data file
Genes (64): SIRT1, TFAP2C, PTTG1, NCOR1, TWIST1, HOXB7, STAT6, RB1, MYC, SP1, ATM, HIF1A, EGR1, ATF4, FLI1, CEBPB, REST, ATF2, MECP2, E2F1, CIITA, AHR, MYBL2, LEF1, NFYA, KLF6, HDAC1, PGR, TWIST2, PPARG, VHL, POU2F1, ING4, MYB, FHL2, RELA, NR3C1, AR, HNF1A, EZH2, FOXO1, ETS1, JUN, YY1, SMAD4, CEBPZ, TP53, NFIC, RUNX3, TFAP2A, NFKB1, KLF4, MYCN, VDR, STAT3, PPARA, BRCA1, KDM4B, E2F4, FOS, SP3, EP300, ESR1, NANOG

Column: KBIE_A_1903207_SM8038.docx-2-Gene_name
Caption: Supplemental Material  Click here for additional data file
Genes (14): HMGB3, GLI3, CEBPB, NR1D1, DDIT3, CEBPD, SOX11, ZNF331, KLF10, ZNF395, KLF11, HMGB2, ELF3, MAFB
